Gene lists read by software from the paper's tables and supplementary files (Rummagene). Names were converted to human gene symbols, whatever the organism studied; row order is not kept.

Genes (10): CD33, CD7, TNFRSF17, CD70, CD5, CD19, IL3RA, CD274, MUC1, TACSTD2
Column: fimmu-15-1361194.nxml-Table_1-CAR_target

Paper: PMC10884099
